Paper: PMC7887800
Gene lists read by software from the paper's tables and supplementary files (Rummagene). Names were converted to human gene symbols, whatever the organism studied; row order is not kept.

Column: tx0c00304.nxml--Unnamed_0
Caption: TRHR (vs 72), 0.64 for TSHRAnt (vs 0.65), and 0.66 for TSHRAg (vs 0.68) (**Table 13**)  Mean F1 Score and Standard Deviation for the Multi-task Models With Different End Point Combinationsend pointDIO1DIO2DIO3TPOTRNISTRHRTSHRAntTSHRAg
Genes (6): DIO1, DIO2, DIO3, SLC5A5, TPO, TRHR

Column: tx0c00304.nxml--end_point
Genes (7): DIO1, DIO2, DIO3, NTS, SLC5A5, TPO, TRHR
